Source: Rummagene, which extracts columns of genes from supplementary tables. Genes are given as human symbols even where the study used another organism, and not in the table's order.

Genes (17): ADA, AK2, CD247, CD3D, CD3E, CORO1A, DCLRE1C, IL2RG, IL7R, JAK3, LAT, LIG4, NHEJ1, PRKDC, PTPRC, RAG1, RAG2
Column: fped-07-00481.nxml--Gene_affected
Caption: SCID is a heterogeneous genetic disorder (see **Table 2**)  Genetic SCID entities according to the IUIS classification (2)IL2RGJAK3IL7RPTPRCCD3DCD3ECD3ZCORO1ALATRAG1RAG2DCLRE1CPRKDCNHEJ1LIG4AK2ADA

Paper: PMC6877719
